Paper: PMC6796592
Source: Rummagene, which extracts columns of genes from supplementary tables. Genes are given as human symbols even where the study used another organism, and not in the table's order.

Column: main.nxml--Symbol
Caption: Y1197, which are the presumable SYK-dependent phosphorylation sites based on our SILAC data [22] (**Table 1**)  SYK candidate substrates with known nuclear localization and transcriptional regulator functionRUVBL1YBX1CBLTDRD3CTNNB1STAT3CNBPBASP1LSREGFRERBB2
Genes (11): BASP1 EGFR CBL LSR ERBB2 YBX1 STAT3 TDRD3 RUVBL1 CTNNB1 CNBP

Column: mmc2.xlsx-S2-Table_S2_List_of_SYK-regulated_genes
Caption: Supplementary material 2
Genes (1842): CRYL1 ITGB8 CD69 RAB11FIP1 RIPPLY3 PHACTR4 TUNAR SLCO4A1 ZNF624 ID2 ZNF718 MAP1S GTF2H1 PI3 ARAP2 ARID4B UCP2 TUFT1 SPART GZMM RFX7 IRX3 TRIR MT1X HNRNPF MEF2C GAREM2 TCEA1 NR2F6 DCAF15 ZSCAN30 RRM2B WWC3 PREPL DMKN MAD1L1 HINT1 ZDBF2 LBH PROSER3 CARD19 SLC44A5 MCUB VPS37D UBR5 ARHGAP12 MRTFB MAP4K3 CMBL CDK2AP2 TSLIG2 SLC43A2 IL1RN CFAP68 WDR43 CDKN2C EZR MARS2 BOD1L1 RBBP4 DEF6 SLC25A24 KIAA0232 PHETA1 ME3 INPP4A TM4SF18 HLA-A INSR HOXA2 CHCHD7 PHOSPHO1 KCNIP1 LINGO1 GLDC TMEM47 DNAJB2 FRMD8 SLC38A2 GRHL2 ARID5A TINAG TSPAN7 KLF3 MICALL1 GAS6 NFIX IFITM3 NELL2 OCIAD2 ZDHHC21 HEATR1 CERS6 RTL8A HOOK1 PHIP FAM3A BCAS1 LHFPL2 OPLAH MFAP3L THRB CAMK2D PURB FAM20C SLC1A3 MID2 TMED5 DYRK4 SAMD4A TEAD1 IGFBP2 ANOS1 SYT3 PGLS PHF20L1 ACKR2 UTRN PIM1 SLC6A13 NPTX1 CBS RASA3 XDH STARD10 TMEM61 ERV3-1 GET3 AHR ZBTB41 FSCN1 PTCD3 NETO2 RPS6KB1 RAP1GAP CENPM NUDT12 CP KIF3C ADRB2 TENM1 IFITM1 ABCA12 MSLN LAMTOR4 CDT1 DHX15 SLFN12 MAN2B1 CASP4 MAN1A2 TGFBRAP1 MISP EXOC8 DHCR7 KNDC1 PQBP1 NRCAM TGOLN2 DNPH1 SACK1B IL18 VGF RWDD1 ARL6IP4 KLHL35 ZCCHC24 SGK1 RAB6B SIRPA KRABD3 RPS25 PRR36 HEXIM1 CCDC47 SPEN TP53INP2 MLLT6 TMEM187 FKBP1B IL32 KRTCAP2 CNN2 LY6D TAGLN FLNA LAGE3 SCN7A VASN TNFRSF10D DYM FBF1 CAMK2N1 CDH6 PTTG1 IRGQ AP1M2 C1orf74 RBFOX2 SMURF2 SFPQ DESI2 TNS3 VIM BATF2 PBRM1 S1PR5 GPR137B TSC22D3 TOMM20 MYBL2 SMTN BHLHE41 MZT2A DENND4C TEX30 S100A7A APLP1 RHOB COX6B1 RNF26 TMEM167A DHRS3 CEP112 ARHGEF25 ACE2 GFPT1 SUCO MAL DHRS4L2 DUSP12 HSD11B1 ARF5 LEMD1 CCND3 EAF1 THSD1 WASHC5 SPATS2 RRP15 UBE2C ADAMTS9 DMGDH WDHD1 DOK7 GNB2 GPRC5A HABP4 TMEM121 IL6 AKAP19 NCOA3 WASF2 SFTA2 LY6K BTG1 GPRC5B MAGEE1 DCP1A GSDMD COQ8A NIPAL1 SDC2 C19orf53 HMX1 FGF2 SLC2A8 ZNF678 GLIPR2 TSPAN13 TET2 PUM2 ABAT GNGT2 SLC39A8 CLN8 OLR1 FOXD1 HTRA1 ECH1 JAK3 DKK3 HUS1 GPT2 DNASE2 SCIN UBP1 FGD1 KDM3A CCNG2 HIPK2 SLAIN1 TRIO SLC8A1 DOK5 TMEM45B DNAJC13 VIPR1 CLGN HLA-B ZNF292 MAGED2 ERCC5 AFF1 CCND2 PRKDC CHAF1B TCEAL9 MTF1 PIKFYVE SMC5 PPT1 TIMP1 FANCG F2RL1 ICAM3 ADCY1 TBC1D4 NR1D2 RBL2 HEBP2 CSTB BAZ2B SUCLG2 MEIS2 RP9 MIER1 SERINC2 BAD STX7 TBC1D5 PDK4 SIRPG PIN1 JUN PDZD4 MBTD1 NDRG4 TLX3 PLEKHG6 TANC1 ETS1 NRP2 IFI6 SERPINB5 GPA33 CDC50A MOB1B PTPRU CCNJL ADAM10 UPK2 HS6ST1 PYGB IL1R1 CLDN9 NF1 FGFR2 CAPS BSG IP6K2 ELOVL2 AKNA ACAA2 CREM C9orf40 TPGS2 TOGARAM2 ZNF175 MMP24 STAP2 CSNK1G1 SLC33A2 RAD54B CASP8AP2 RAB3D FAM149A DUSP14 PLEKHA7 HDGFL2 SERPINE2 PRX CMTM6 DLX5 GAS2L1 FNIP1 NCMAP CD46 RANBP6 CHST8 CSGALNACT1 MCM8 IQGAP3 PLEKHM3 DCAF12L2 NGEF ACSL5 ACSF2 ALDH3B2 NAA40 KDM4D FRMD4A CCDC93 PHLDB2 OAS1 ZFAND2A XPO4 NATD1 RNF144B FERMT1 ABHD12B WFS1 FHL1 BLTP1 CD47 SLC35A5 SCAND1 PLA2G4A KRT81 NINJ1 ZNF318 GNAQ NAT10 RALGPS2 MYO9A MYH9 ULK2 ZNF467 LYRM7 RINL TUBB3 FOLR3 RGCC CNTF FCHSD2 FBXW11 MTMR11 BSPRY MCM2 RAPGEF1 PARVB RAB25 ESPL1 NDUFC2-KCTD14 LAMB3 PARM1 KRT16 FGFR1 TRMT10A SEMA3C SVIL SMKR1 CDIPT ZNF580 MARCHF6 INSIG1 JAG1 RIGI EXTL2 TSKU PTK7 RNF19A FGFR3 MT1F NT5M ADD2 LIMCH1 USP24 RPSA2 MOB3B SECISBP2L CYP2B6 OSGIN2 STXBP6 CLDN3 SCAMP3 NAA10 CCNQ NUPR1 EML1 ADM BIN1 MYO7A CLCN5 PLAAT3 HINT2 SHISA4 CDH1 RBM42 GSTO1 RSPH1 FCGRT IFFO2 RPL10 TDRD3 DPPA2 TRMT10C GYG2 LPGAT1 PRRC2C GADD45B SPNS2 ALCAM LZTS1 CKB CCR1 FLCN RMDN2 WDR3 RCC1 IL15 ZC3H12A FUT3 TUBA1A PTGS2 CHPT1 PLAT STX6 ADGRL1 IBTK MGA GK5 ZNF765 MINK1 ZNF813 PDLIM7 ZNF670 BRAT1 COPS3 ASS1 VLDLR FRYL NOTCH1 NOPCHAP1 ACER2 SLC20A1 AHDC1 TNFRSF10A TMEM101 ARHGAP35 DACT2 COX7A1 HPF1 DUSP9 TNFRSF21 WDR13 ENTPD3 REPIN1 RBM47 PRTN3 AFAP1 WDR62 AVEN ZMYM2 PRPS2 JCAD GUCY1B1 CDA PEA15 EFNA5 SMAP2 COL6A2 TTC39B CHSY1 TMEM41A COIL MYOM1 ARMCX6 VTCN1 RTBDN XK IFIT3 IFI27L1 ZNF703 CEACAM6 ZNF414 TMEM147 UNC5A IL4R MNX1 DYNLRB1 MMP1 FBXL2 VPS13A SMAD3 BIRC6 SLC4A5 FNIP2 TMEM98 FXYD5 FAM174B WDR5B RBP7 L1CAM YPEL2 FN1 ERLIN2 SOX9 U2SURP CYB5R3 GALNT9 THAP1 SAP30 AMOT CTSC SRMS ANXA3 ZNF267 MMP14 VAPB GDF7 FRS3 SHH GLRX SLC25A37 SELENOM OSBPL11 TNFSF13 GPKOW PDCD6IP SRSF12 CCDC22 CLDN16 BCL9L GCNT3 TIMM10 MALSU1 FUCA1 IFIT1 ATP6V0E2 MTOR KHDRBS3 MSRB2 MGAT3 CHN2 SECISBP2 NDUFB7 LIPH SGPP2 GMCL1 RIPOR1 RBPMS2 DUSP5 HSD17B10 LYPLA1 GCC2 IMPA2 MYO1D PTGES ZNF507 COTL1 PTGFRN ZNF496 STK24 SAMD9 DONSON PPTC7 ZSCAN26 ARAP1 TNFAIP3 DUSP23 RNF213 HAX1 THSD7B BTG2 ITPRIP EPC2 KLHL9 EVI5L MRPL34 GNG12 TESK1 CBLB MAP7D2 FOXN2 TBCB TAOK1 ALKBH7 NBEAL1 ITGB2 SLC35F1 WNT3 RCAN1 DRAM1 GALNT6 ATF3 ASNS PYY GCM1 CDK2 WARS1 MMP11 SAT1 PPFIBP2 PCCA ELF1 CCDC124 LRATD2 USP8 SPOPL THAP8 ACTR2 P2RY2 LCN2 ALDH1A1 RFX3 UBE2A PRUNE2 EMC1 EID1 NOL11 TMPRSS13 PLAC8 KPNA5 SHMT2 PRCP EML4 GNA13 MFGE8 TTC39A SPTBN2 TBC1D2 HSD17B14 ITGB3 ENO2 SMAD6 SMARCA2 HSPG2 KISS1 LOC728743 INAFM2 CCDC9B AFMID TMEM51 SNCA PCMTD2 CIMAP3 DHPS PRAF2 NCLN INPP4B BCLAF1 MYLK MTUS1 CLIP2 LCP1 APOO MOB1A P3H2 MFSD2A DUSP6 LRMDA C2CD4A TAB2 OAF IGFBP3 PRP4K TK1 PDPK1 BTG3 UQCC2 UHMK1 BHMT2 PHF1 NT5E SQOR PTPRG ATP6V1A TUT7 RCBTB2 TWIST1 CDC40 DAW1 ZNRF3 METTL27 SMARCC1 NEU3 SPP1 EPB41L1 PLEKHG3 BCL2L11 ANO1 SNX24 ARMCX3 INSL3 LGALS1 PRSS12 PPAT RASA2 TMEM68 SORBS2 MEGF6 SRPX2 OGFRL1 HMOX1 SOCS7 CRABP2 IL31RA KCNH2 UBXN7 PJA1 FAM78A CAPN5 NUDT1 ST3GAL1 CEBPA ELL2 RABAC1 MRS2 TNFRSF11B SSH3 PPP2R5A TUT4 MRFAP1L1 APOL1 G3BP2 ARHGEF1 C3 NECTIN3 ABCC4 NR2F2 SLC35F6 CNNM4 NEK8 NUDT11 IFT27 EFR3A CNTN1 GBF1 EI24 TEAD4 ABCA2 USP18 LIMS1 SLC1A1 LTF ARFGEF2 FLG MYO1E TMEM170A CHL1 ATRNL1 SPTBN1 FBXO32 WDCP NUDT15 PRKAA1 RNF141 OSBPL1A STX12 ITPR1 CHST7 B3GALT5 CDK5R2 GPR153 SIKE1 EPM2AIP1 FOXA1 NFKBIZ RPS6KA6 RTN4R ARHGAP10 NDUFA1 OAS3 MGLL CHEK1 TFAM IL20RA CYP1A1 TSC1 PRPF40A MSTO1 CDCA3 TMEM38A CDK16 NEIL3 SLC25A35 PTP4A3 UBE2K NEURL1B TCF24 C13orf42 TBC1D9 FAM43B CDC42EP2 S100A11 MPV17L2 TRIM29 PCSK1N HBG2 ITGB4 SMG1 FAM43A LIMK2 S100A6 ZBED2 ENC1 ARHGAP18 SESN1 MUC3A SRD5A3 SMAD1 SSR4 ALG9 CDC42EP5 RICTOR BEX2 STC1 SLFN13 CCN2 MSRA PROCR LAMP3 PMEL NELFCD CDC34 PADI3 KAT6B S100A4 SCNN1G CHRDL1 ADGRB1 G2E3 PALB2 IKZF5 GPC4 PTK6 MROH6 SELENOI DEPTOR SMIM7 FXYD3 CPSF6 ASF1B S100A9 AAMDC CILP HMGA1 CD82 B3GNT3 RAB17 MVB12B REEP2 CAMLG HSH2D ZBED11 B3GALNT1 ARSL SRPX CHD1L STX10 MDK LRRC58 PRDX5 GLTP TUBG2 GULP1 LAMC3 GNE PDE2A ZFHX4 GATD1 SPATC1L CROT FAM131C EFNB3 TRPC6 HSF2BP SLF2 NDUFA13 HCN2 ARRDC3 ZNF217 PRRG2 FRG1 RPL39L TRPM2 KITLG GJB5 STEAP1B N4BP2 APOL2 FARP1 SAA1 TFRC ACVR2B ZNF284 TAPBPL DGAT2 NAXE TSPAN33 ARHGDIB TUG1 PDGFB CHML REX1BD CAPRIN1 FUOM TCF7L2 HAUS6 CACNB3 DLG3 WDR45 IL11 MMP7 SPMIP5 BBLN LRRN1 MAP3K7CL MARCHF2 GNL2 TNKS2 ZC3HAV1L BPTF ALDH1A2 CRYM ID1 ZNF587 DCBLD2 PREX2 BICD1 TEAD2 SBF2 RIPK4 CEACAM1 SMIM29 ANKRD34B AGPAT2 SEMA3D PFKFB3 DCDC2 WIPF1 SLC25A28 MVB12A ARHGEF18 RAB31 SLC44A2 TIA1 S100A14 CYP2C18 KCTD1 DDX21 TP53INP1 ZBTB38 DPH2 MEIS3 BTBD16 OR51B5 ACTR3 MTMR9 MACROD2 NOG TRIM44 YJU2B BMF AP1S3 SYNGR3 PTCHD1 FZD7 INTS2 C1orf21 ITGB6 NDUFS1 DISC1 COL12A1 PARP12 RYBP MPRIP LHFPL4 AK4 MSN RASSF7 FLNC SOD1 ITGA2 IRF6 CYP27A1 CLNS1A CRYAB SATB1 MORN3 SH3BP1 PSRC1 SYT14 TXNL1 MIS18A MVD ANAPC1 STING1 KCNN4 KRTAP2-3 ARHGAP23 TMEM52B ATP10A BMERB1 ACO1 CRK NKAP ABCA3 PLAG1 KLHL29 VHL SERBP1 RADIL SIL1 SRGAP3 CNOT1 VTI1A INS SERPINB6 TACC2 ISG15 SS18L1 AK5 REL SMPDL3B MAST1 BCHE KCNJ16 TMF1 PLD6 TBKBP1 FOSB PHGDH GTF2F1 MAP3K21 MCUR1 NRN1 NLRP2 SLC35B3 EP300 MALT1 SNX8 MMD RTN4RL1 SLC18B1 FUT4 SGCE UPK1A CINP NMU ZNF551 EMB NBN TENM3 MRPL41 CRLF1 FAAH2 CASK ANKRD1 MTR TRPM7 AARS1 SACK1G ARHGDIG NDUFA7 CCDC149 FARSA THYN1 BID ARMC3 CTSO HOMER3 RIPOR3 PLXNB1 REXO2 ELOVL3 ZNF777 CC2D1A FBLN1 FOS MAP3K10 SH2B2 GTPBP10 SP8 NAA50 KCNV1 CXCL5 UTP20 FDX1 TNFAIP1 ATOX1 SMYD2 ASRGL1 ASXL2 PIAS1 LBR IGFBP4 SERPINB9 TRAF3 ATF2 FKBP8 CXCL1 GUCY1A1 SCARB1 TSC22D1 KCNS3 LRRN4 IKZF2 QTRT2 BROX CENPF NEURL1 HAUS5 ADAMTS14 HACD2 JAM3 HSPA2 ADRA1B FGD3 PHACTR2 SLX9 PRKACA MID1IP1 TM9SF3 DHRS4 TMEM161A RASSF3 CDK15 TFAP2C PITPNM2 RFLNB CGNL1 TUSC1 SLC16A9 PLLP STOX1 ZNF770 ARHGEF3 MARCHF4 ARRB1 UTP25 EPPK1 VPS13C DCAF16 PTPN14 DLX3 FTL SMOC2 FSTL4 ST6GAL1 IDH2 P4HA3 IQSEC1 SPTY2D1 SCGB1D2 SLC15A1 UGDH NUP160 MBOAT1 IFRD1 TBX1 PIP5KL1 NAPSA PTAR1 RDH13 GPR143 SFMBT1 SLC29A4 STAT2 RAD23A KLK8 RDH10 FOXJ1 TCEAL3 ARMH4 MT2A NAT14 LZTFL1 GAB2 HYOU1 USP27X RPS17 FIBCD1 SYTL2 SDC1 LYPD6B TANK RB1 PNLIPRP2 ALG10B IFI44 KCNG1 CSF1 APBB1IP CA2 DHX34 LARS2 TPD52L1 FBXL5 AKAP11 MAP3K14 SOX12 EGLN1 PRSS22 HERC5 NIPBL DCTD SYNPO RAB32 PEPD SLC35F5 HELZ BST2 DAPP1 LPCAT1 MIA3 RASEF AGO1 TOB1 KIF27 ERFE ANXA1 HRH1 SEMA6B PFAS AKAP12 OCEL1 DTNBP1 C3orf62 G6PD DUSP1 PGM2 GPX3 DNAJC1 ALPP PRKAB1 MELTF ALDOC TRAF5 EPB41L4B CPQ LIPG AFDN MDFIC HAUS1 TNFSF9 GDPD5 TMEM92 ANXA4 NRP1 RGS2 DDI2 GPD2 RPS11 CYB5A KLK7 ATXN7L3B PPP1R35 TIMP3 UNC13A SMUG1 PKIG ANKRD33B CELA3A TNFRSF10C MBD2 TTYH1 COPE OPTN PRKCG MPP1 WIZ TTC7B HBE1 EIF4G3 MX1 LRPPRC MUC20 ANTXR1 NMNAT2 PGK1 SLPI HOXB6 ZNF44 LDB1 ADAM9 GPR162 KLHDC9 INHBE RAB3GAP2 C1D ZNF704 RHOC TIPARP PTP4A2 FHL2 GCNT1 FAM107B TCEA3 ZMYM1 SULF2 IFI16 TRUB1 RC3H2 C18orf54 CAPG BCAT2 DDX60L ZMYM4 RCOR2 SH3KBP1 ATP7B FDPS FAM167A CYSRT1 LMCD1 CKAP4 LMBRD2 ZDHHC14 MAB21L4 CYP2S1 PNRC2 PBDC1 SLC9A2 SIPA1L2 MFAP2 CTDSPL ATG10 SYK PGC EFNA2 SIN3B RESF1 ERP27 MTAP MIDEAS EMD IL1R2 LRP8 MUC5AC TAGLN2 PPP4R2 GGPS1 SPIRE1 PRRG1 CTSF ZNF358 PDGFRL GALE ATP7A CTNNB1 TMEM181 BLVRB ULBP1 ANKRD17 TRNP1 PCK2 GCSH ALK PER2 GADD45GIP1 ZNF775 SULT1C2 RUSC2 DTX2 DCLK1 PKN1 HYCC2 TEX19 SEM1 AGPS FNDC3A GUSB GPAM DNMT3B NEK6 ANKFY1 TGFA SH3BP2 PTHLH WDR82 SOSTDC1 EPHX1 NAALADL2 TWSG1 MED13 PLEKHF1 ZNF853 SPATA17 HOGA1 PIGW TRPC1 MAP4K1 MED13L CSRP2 DPP8 DDX18 PARVA MAL2 SLCO2A1 NDUFC1 TFEB CFAP54 ZNF32 FCHO1 TCEA2 PRR14L HERC6 PSENEN BDP1 NEK2 ITCH PPP1R15B PAF1 SMARCD1 SORBS1 MOCOS AHNAK VWA1 ANKRD9 CHLSN ITPRID2 MRPL48 H2AC25 FGB CA8 TCAIM CHST12 SF3B1 GRAMD1A EPHB3 CLTRN BCL3 TNFAIP2 URGCP IFI35 KDM4A AKIRIN1 CCNT2 RIN1 NLRX1 SLC7A11 BBS12 MME BATF3 GALNT13 MAP1B TMEM87B MEGF9 HPGD DDX60 SLC1A4 FHOD1 PPM1H SORBS3 CCDC90B FAM50A EPB41L2 TLCD5 NIBAN1 SPRY1 ENTPD6 NNMT KIRREL1 FYN LPCAT3 LRP3 HOXC9 DLGAP3 EGR1 DRC12 PDCD5 HERPUD1 PCSK9 SCCPDH TPGS1 SERPINB8 PIR DUSP10 DLX6 NPFFR2 ALDH4A1 TMEM64 NET1 SUZ12 CHRNA6 ATP6V1C1 ADM2 EIF4E3 B3GNT5 BTBD10 UBE2L6 SLC39A4 HDGFL3 FZD1 C1QL1 LDAF1 QSER1 WRN COA6 DST ARHGAP26 YPEL3 ZDHHC1 P2RX4 LTBP4 IRF7 HMGCS1 HBQ1 AMIGO2 NPAS1 SNX25 KCNC4 SERPINA1 CDK12 MYCN RPGR PSD3 MFAP5 TBL1X ZNF468 IVD CLTB IARS2 CDKN3 CEBPG CERS1 F2R ZNF518A EFCAB14 ATP5MG DUSP4 ELOVL4 SLC35D1 ARL4C GPATCH2 CENPW ITM2B GPR37 LARP4 ENTPD4 UPP1 HM13 PYCR1 SPMIP4 ZNF354A PRODH ADORA1 FABP5 TRIM16 TAF1A L3MBTL4 TMEM205 MGAT1 FKBP10 ACOXL RBKS ZMIZ1 KAZALD1 ELOA PGBD5 PAK1 NUFIP2 KAT6A RNASEH2A GRB10 ERICH2 ADCK2 ID3 SEMA3B PALM TSPAN12 PLCB4 LRFN3 EFHD1 FOXO1 OAS2 P3H3 PRR15L SASH1 DHFR2 TAOK3 CERT1 YOD1 MKRN2OS RTL8C MORC4 RARRES2 GPC3 FSD1 ARFGEF1 ABLIM1 JAG2 IGDCC4 RAB11FIP4 MYLIP TMEM151A TUBE1 RRAS2 CABYR FRS2 ALKBH6 OGDHL ZNF799 GTF2I SOCS4 NRBP2 CBR1 RANBP2 AOC2 PPP6R3 GPX8 P3H4 CD109 LIPC ELF4 SMCO4 CFI CAT LUC7L3 VPS26B HOMER2 CELF1 PHLDA1 BCL7C COMMD7 BLVRA TXNIP PHLDB1 LRFN4 FAHD2A GSR BTBD3 CCM2L NTN1 TMEM163 CAPNS1 SBSN ZNF649 MRC2 MND1 ATP6V1F TSN TJP2 CDC42 SMARCAD1 ZNF382 SERPINI1 SORL1 ALS2CL DDX5 KCNK1 PLEKHA2 OVOL2 RIN2 TMEM37 TNRC6A CLMB GPR15LG FGF13 THOC2 ZHX2 TROAP SLC20A2 SPON1 ZNF614 TUBB4A CPE GOLT1A TMEM43 WNT5B NPTN CDKN2D ZNF570 MPHOSPH8 TFPI MACC1 EIF4EBP1 MYSM1 ENKD1 COL4A4 HBEGF LGMN SCGB2A1 AREG PTMS CMC4 FAR1 MUC16 PPFIA3 NENF PRKCSH PRRX2 TSLIG3C EVL KLK6 CHAC1 LONP1 TPBG UTP23 RAPGEF3 PALLD RAI2 COL17A1 SLC25A16 NACC1 ZP3 ARHGAP24 TET3 SLC7A2 THEMIS2 IFI44L PRELID3A ARHGEF4 PCMTD1 SYBU KIAA0513 IER2 EVA1A IRF9 RGS16 NRIP3 PLK3 LRIG2 AAAS MED1 FOXJ3 GSTP1 AIDA NBEAL2 PTER TARBP1 NTF3 ANG HGD SAA2 KASH5 XKR7 FEZ1 ATF4 LAMA3 PPP3R1 LETM2 IREB2 CMTR2 ONECUT3 WNT9A HAUS4 STK17B MINDY2 SLC39A10

Column: mmc2.xlsx-S3-Table_S3_List_of_EGF-regulated_genes
Caption: Supplementary material 2
Genes (1166): EPHB3 VAV3 CRYM SEC14L2 NAA40 APOL1 SEC24D RELT AMIGO2 PCGF1 RIGI COL4A4 ABTB1 SSRP1 PLA2G4C ACVR1B FLG FUT9 MGAT5B ALAD ZBTB44 AAAS SLC16A14 S100A10 CAMKV TMEM37 RASGRP1 FOXC1 ATP7B PLAT MAP4K4 ENTPD3 FAM219A MTUS1 KIF11 INS LYPD6B EN1 CD40 HSPH1 BLVRB FOS IFT56 CHRNA6 NPNT HK2 BICC1 STON2 ZNF618 FLNC EFNB2 ADAMTS1 ICAM3 ALG10B TUBB2A DNM3 MORN3 ACTG1 PLLP CD109 EGLN1 CPNE4 FABP5 GJB4 ENTPD6 GPT2 MAPT SMURF2 AREG MMP14 SHROOM3 LPIN1 SERPINB9 CRABP2 ZNF605 NCS1 BLACAT1 ELL2 ZKSCAN8 SRXN1 VASN LDOC1 DAP ZNF362 ATP13A2 BIRC3 CDC42EP4 PRIM1 ZSCAN31 ASF1B RRAGC KRCC1 MDFI P2RY2 ELOVL6 ANXA2 GTPBP8 CD59 PHOSPHO1 CARD19 ADCY9 CRY1 PDCD5 PTTG1IP JADE1 ELOVL1 ETNK2 BMAL2 NMU LIMA1 ADGRL2 SERTAD2 TMEM101 TUNAR EML2 NRIP1 SDC4 MCL1 IRAK1BP1 TP53INP2 PEG10 AKAP12 MARVELD3 RGS16 NPAS2 TRIM2 HMX1 PPIF ARL14EPL CLN3 IL17RE VTCN1 TMEM231 JAK2 RALB RMDN2 EFNA3 HMGN3 LMNB1 KCTD3 CDC7 SLPI SACK1A MICAL2 TRIM6 RAB17 ETS1 KRT8 SYTL3 TMEM267 KSR1 MOB3B OSGIN1 MUC3A CCNJL NOS3 PDGFC NUP210 PIK3C2B VANGL2 ZNF22 C2CD5 KYAT1 TSPAN33 CAVIN1 PSAT1 ATG16L1 BTG1 MB21D2 TCEAL3 FGFR2 EXT1 KLHDC7A IFT54 NPTX1 DNAJB13 SCIN LPCAT4 SPATS2L ANTXR2 EPHA4 LITAF SORT1 FGF2 MYLIP CPT1A TBL1X MSRA CCDC106 SPSB1 MARCKS SERPINE1 ARPC5 FOXE1 RXFP1 CDH1 PLCB4 FAM241B SNCG AMN1 EHD1 KREMEN2 ACSL1 ARRDC4 SLC17A7 TEP1 MATN2 IL17RC ZDHHC14 ARHGDIA PAQR5 GPAT3 SORBS1 MAP3K5 HIF1AN EFNB1 CDCA7 CXXC5 P2RY6 NFATC2IP KAT6A SMO NRIP3 NIBAN1 ANXA4 NUMBL EVA1A KRTAP2-3 CSRNP1 KPNA7 TUBB3 DISP2 PDLIM2 DIAPH2 TNFRSF10A TNFAIP8 KLF8 KPNA4 NETO2 TWF1 NSFL1C HEBP2 AKAP19 NUAK2 TMTC4 AATF TM4SF4 SQOR ABCA12 PFKFB3 SAA2 CDC42EP5 CDKN2B LRRC8A MID1IP1 RARRES2 EFNA5 TSPAN13 SLC9A2 FIGN MAST4 SERPINB8 PLEKHM3 ZNF580 RASSF5 LNPEP HS3ST1 PDGFA TRIP10 KRT19 CREG2 MT1F BIRC5 SOCS2 PIGO STN1 PRRX2 TUBA1A MREG DEGS1 S1PR3 ADRB2 VANGL1 CIB1 EHBP1L1 PHLDB2 NPHP1 CLMN VCAN EFR3A AP1B1 B3GNT2 PTRH1 ARL4C KHDRBS3 ATG4A SLC29A3 NRCAM NEURL1B TUBGCP3 VLDLR DNAI4 SCGB2A1 FAM149A EFHC1 OSBPL11 RP2 TMEM158 ST6GALNAC4 ZFP62 GRB10 LRRN4 DNMT3B GLS SLC20A1 RPS6KA4 GALNT9 DRAP1 HLA-A GRHL2 PKIA CTNNAL1 GGH LAMA3 NEDD9 G6PC3 GLRX JADE2 ARMC3 FOXA1 PPP2R5B STMN3 ENTPD2 HBEGF HEXIM1 CDKN1C BCAM KANK2 FAM110C NTNG1 KLHDC2 SEMA4A FLYWCH1 LRRN1 PTGS2 SMTN FOXF2 SERPINA4 MTMR6 STARD13 PFDN2 SEMA4D PNPLA8 NSMCE4A TSC22D3 TRAPPC6A ALPP XDH TMEM52 EZH2 TXNDC16 TGFBR3 BTBD16 KISS1 RIMKLB DPM2 NOP10 PROM2 GLUD1 MKI67 ATF7IP2 ITGA2 RUSC2 IFT38 RPS6KA2 ARHGEF2 PDSS2 SLC60A1 IL1R1 IL11 FNDC4 SERPINE2 ZNF197 MAP2K3 KNDC1 PSMD14 SMAD6 STX1A MEGF6 IL6R PLIN3 AP1S1 USP54 NEK6 EEIG1 SFRP1 ITGA5 CRLF3 SERPINB1 MTHFD2 RHOB ATP6V1D FBXO32 MMP1 TLNRD1 TM4SF1 NAV2 HIPK2 SLC25A29 NQO2 WNT9A PI3 PLAU SLC35F6 MSX1 VSIG10 EFHD2 BMERB1 FZD5 CYP4V2 SLC41A2 IGSF8 PSTPIP2 CD68 FOLR3 SLC6A8 DUSP5 TPST2 XTBD1 DUSP7 CLDN16 SLC35G2 AGPAT4 IL4R SLC12A7 ATP10A SLC44A5 ITFG1 P3H4 AGPAT2 FOXD1 ZDHHC6 THG1L PLEKHH2 LRP10 DPP9 CARD10 FGD6 ACSL5 NKD2 SPRY1 NMNAT2 ZFP36 DUSP10 FUT8 ARHGAP18 CPS1 OTUB2 PLK3 SPAG5 EHD4 GLIS3 C1QL1 ZNF358 TWF2 GJB3 PLEC GTF2F2 RTN2 MFAP5 NFKBIE SLC1A1 CCN1 SLC7A2 CTDSPL FOXJ1 CXCL1 C5AR1 GLRX2 PANK1 CDC42BPG HGD TRHDE RCOR2 NCAPH HSPA8 PRMT6 SLC26A2 LIMCH1 CAPN2 AJAP1 GAB2 ALKAL2 RRM2 UGT1A1 GCH1 SYNM MAFK TTC39B SH3BGRL3 CP ANOS1 SLFN5 SLC16A9 PXK PALM2AKAP2 FGD3 ADAM23 NDUFA12 GOLT1A ATOX1 RCBTB2 LAMC2 CDC42EP2 TICAM1 PLEKHA1 PRKAR2B PLAGL1 CALB2 GPR153 MYLK WNT5A GALM RIPOR3 PIF1 TENM3 BATF3 SRRM3 LGALS9 FBXO3 SLC8A1 SNX18 RIBC2 CACNA1H SRGAP3 FREM2 PRR11 CXCL2 TXNIP THBD KLF7 EMP2 CD82 RHOC SLK SP8 TMEM254 SLC35B3 OPTN ITGB3BP EIF6 GIPR KCTD5 TGFBR2 FAM241A CDKN2AIP GLB1L2 LGALS1 TSPAN1 ARHGAP5 TMEM132A ZNF569 BMF ARNT2 CDCP1 HSD11B1 TMPO BLVRA THNSL2 SKA2 COL17A1 HAUS6 HOMER2 CNKSR3 SMIM10L2A ELK3 DSEL PIP4K2C ABLIM1 MRPS10 LMO7 ZBTB10 NRP2 KIAA1549L CXCL8 ATOSB EMP1 CCDC80 PPFIBP2 SOX13 C12orf76 WTIP DNM2 OLFML2A TCTN3 LIMK1 RHOF NECTIN4 MYH10 WDFY3 SNAPC2 EEPD1 FAM25A KLHDC9 IL23A HHAT RABGAP1L ESYT1 PTPRB DEPTOR MTSS2 ARAP1 S100A9 MUC5AC B4GALT1 PDE7B USP13 FGF18 QPCT S100A6 FOSB ITGB8 STK32B PIM1 MLX SNX29 FILIP1 TBX2 CAMK2N1 SLC35F2 RASL11B PIGC B3GNT5 MCM2 PTH1R TMEM102 IDS MAP3K9 FSTL3 ATP10D SECISBP2L RAB11FIP1 ADRA2A MYDGF BBS1 EEF1AKMT2 ACTN1 RGCC IRS1 SDCBP MEGF8 PRKAB2 TNFRSF25 EMID1 RTN4RL1 LPCAT1 TPM1 EDN2 PABPC4 ARID3B IL31RA MAPK11 PTGER4 ARPC2 RESF1 PSD3 TMC5 GPRC5B CDK18 CHAMP1 SOX9 PIGZ SNPH APCDD1L NOG FOSL1 GEM SOSTDC1 SLFN13 PPFIA3 SPC24 PKD2 PRAG1 RBM43 UXS1 RNF135 ASL HPGD TSPAN12 NDRG4 USP53 GOLGA7B TACC2 SLC25A15 IRF6 MPLKIP ZNF32 SOD3 ZBED2 NID2 HAVCR1 GULP1 WDHD1 BSPRY DHFR DAPP1 SLC7A11 GNAI1 VGLL1 TMEM86A LDAF1 TNFAIP3 CACNG4 MIGA1 WDR70 SLC36A1 CBX5 SLC27A3 MRPL52 ULBP2 DCBLD2 METRNL VEZT CEBPG SEMA7A GALNT1 CASP3 CTHRC1 UPP1 ATXN1 STEAP1B PXMP4 KLK6 ITGB3 AGPAT5 FGFR3 CCDC18 PRRG1 GTF2I S100A16 PLPP3 THSD4 CAPRIN2 AGO2 PREX2 AHNAK2 POGLUT3 PELI1 FHL2 PITRM1 CITED2 HES7 DOP1B BCAR1 NCAPD2 HEY1 BCL9L HPCAL1 COLEC12 N4BP3 ZFHX4 TSC22D1 UBTF TRNP1 MLKL MAP1S ABCC4 ARRDC3 BCO1 CENPF LMO4 SORBS2 KIRREL1 COL26A1 BUB1B-PAK6 HOGA1 TMEM45B PLCB3 SLC27A1 ACHE POLQ ADORA2B ASPM GNG4 VIM ITGB5 ERCC1 KLHL13 CCNA1 ST6GAL1 GTSE1 DCLRE1A VCL HMGA2 USP33 CLMP LIN37 IQCK GCNT1 S100A14 PHLDA1 AMOTL2 ALAS1 CHAC1 TTC9 CYRIA PCLAF CASP4 STK38 STEAP1 SH2B3 CXCL3 KRT18 LOXL2 RETREG1 SLC44A3 C1QTNF6 BRD9 SUGCT KIF2C SLC34A2 ADISSP RNF144B SEMA4B SHISA9 IKZF2 PTPRR LIX1 HSD3B7 ST3GAL6 SLC27A2 BCL2L11 MBOAT1 LIMK2 JPH1 RASSF3 ZNF606 ITGB6 IRF8 HOXD11 ATG9B CIMAP3 ABHD17C LACC1 CDKN2C CYP4F11 NFYB CARD6 PLAC8 PIP4P2 SFN PTGES MYCL ATP11A MPHOSPH8 ITGB4 OIP5 PIGQ FOLR1 PFKP NCEH1 ELFN2 GPNMB LZTS3 PLCH1 TMEM169 MBOAT2 ANXA1 E2F1 SUSD4 IRAK4 MMP15 DVL1 KCNC4 PYGO1 KLF6 ANXA9 PIK3R1 PTPRH FGFBP1 RPS17 NUPR1 SH3TC2 UNC13A NIBAN2 SLCO1A2 SLC43A2 DAG1 ADAM10 CARS1 USP1 NELL2 STK40 TCEAL1 SP6 ANTXR1 TMCC3 CFAP20DC ARHGEF18 SCGB1D2 RGS19 IGF2BP3 UTRN MED20 PON2 PHLDA2 FERMT1 OSTF1 FGFRL1 FAM167A CEP44 ITPKC VGF FZD2 PNP AFAP1L1 ZCCHC24 HOXD9 MAP3K1 NDRG1 B4GALT3 ZNF496 NDST1 TRIM45 IFFO2 LRCH2 PXMP2 CFAP45 GSTP1 ADM2 SYNGR3 PPP6R1 CNTN1 DPYSL5 LAMB3 SLC26A1 COBLL1 CEACAM6 PIK3AP1 AXL IGFBP6 TMEM67 PLEKHA2 CILP MT1X SLC2A12 ANKRD2 CEACAM3 LIPH FPGS PRSS22 CYP1A1 ALDH3B1 WWC1 CDHR1 PLAAT4 TMEM117 KRT15 KLK10 ARHGEF17 NCOA3 ATP6V1B1 BAG1 DLX3 TMEM181 OCIAD2 CA11 ONECUT2 SLC20A2 FBXO27 MT2A ZWINT FKTN THEM4 FBLL1 SCD RBL1 SCARA3 SLC6A17 HOXD10 CABLES1 ASRGL1 BCL10 PLEKHF1 ZNF302 CPZ SKP2 LY6E REPIN1 EDEM1 SIRPG HMGA1 SIPA1L1 THEMIS2 TNFRSF10D ELAC1 ARSL SORL1 LAPTM4B MITF KIF1A VPS13C KLF4 SEMA3D TNNC1 PRXL2C TNFRSF11B AIF1L CCDC88B HOXB9 FRMD4A CNST RNF19A CKAP2L IFNLR1 LCP1 SLC4A3 DMAC1 C2CD4A LAMB1 VPS37B NTN4 SOCS4 AP1AR MYCN CCDC34 KCNN4 CENPS-CORT EDAR LY6K MUC16 DTX4 SERPINB6 ANO1 CELSR2 DAPK1 TGM2 PIK3IP1 CTSB TRPC6 CYS1 SYT8 PMM1 SYT7 SLC25A30 PTPRJ LYAR PDLIM7 HAPLN3 MARCHF4 CBLB SPATA17 SIRPB2 POGLUT1 KITLG CPVL TIMP3 ERRFI1 STEAP3 SGPP1 ADGRG1 TNS3 MAML2 DNAL1 KIF21B PALM3 ABCB7 SDSL GSN ASPH CD44 CAPG ALDH5A1 NR1D1 CEACAM1 ECM1 SPTBN1 ABCG1 ANK3 HDAC7 BRSK1 SHCBP1 TTLL12 ADAM19 OVOL2 SLC10A2 SDK1 SLC37A2 BASP1 SYTL2 S100A11 KAZN VTI1A RRAS STXBP6 TMEM106B TLN2 MST1R PYGB KLHL21 DEDD2 ATG101 ZFP36L1 DENND3 BCAS1 STX4 ANXA3 GSR TLR3 TOP2A MZB1 VPS26B HMOX1 PTPRM MMP11 ORAI1 PLAUR TINAG SDC2 ANKRD34B PITPNC1 ZMYND11 FA2H PIERCE1 POFUT1 KRT16 GPR15LG PLAAT3 MIDEAS RSPH1 CEACAM5 RAP2B IFI27L2 LHX1 SOX2 FOXO1 TBC1D31 SBNO2 ITGA6 SAMD4A ARL14 POLB FXYD5 CITED4 IER5 NT5E PLEKHN1 ABCA1 C3 ZNF703 ZNF185 THSD1 BTBD3 AKNA SNTB1 MON1A KIFC3 MPC1 AP3S1 CCDC14 BCOR ARID5A GUCY1B1 ACER3 PTGER2 BCR

Column: mmc2.xlsx-S6-Table_S6_List_of_EGF-regulated_genes_in_SYKKO_cells
Caption: Supplementary material 2
Genes (613): PIM1 SORBS1 CEACAM1 DHFR2 CAVIN1 CEACAM19 FBXO27 NPC1 SNCG ARL4C PHLDA1 POU2F3 ERP27 PCSK9 LACC1 SDC2 CHL1 KLHL21 GYG2 ATOSB PKD1L2 ATXN1 MARCHF4 NPTX1 NUAK2 QPCT ERCC1 MUC3A IRAK4 TXNIP KCNC4 EPHX1 IL6R SPSB1 LAMA3 ARAP1 MSRA BATF3 SLPI LDAF1 PFKFB3 PDPR PDGFA PKIA USP12 FAM167A AKAP12 TRHDE MSX1 ZNF318 CLTRN HK2 PTGS2 SOCS2 SLC25A15 RIBC2 KCTD5 PHLDB2 KIF21B ETS1 LAMB3 TAGLN NKD2 INS KITLG SYBU BASP1 TMEM86A SLC20A1 IFI44L ALDH3B1 SLC26A1 SEMA4D PELI1 SLC12A3 SOX9 HSPH1 KRT15 C2CD4A ADRA2A DYNC2LI1 N4BP3 PKNOX1 CARD19 NTNG1 S100A16 CCNE1 WNT4 SEMA7A MAP2K3 MCL1 GPAT3 OLFML2A MTAP CEACAM6 LZTS1 SIRPB2 ORAI1 VAV3 CAPRIN2 DPYSL3 GJB4 HPCAL1 PLAU SERPINB8 CXCL5 S100A9 CSRNP1 ARHGEF2 LYPD6B CD109 CDKN2AIP RHOC ZNF552 DSEL CDK5R2 CYP39A1 RPS6KA2 SLC16A14 FOS ARRDC4 ST6GALNAC4 CD59 PIK3IP1 EHBP1L1 TRIP10 LIX1 SLC43A2 COBLL1 ENO2 MORN3 PLAAT4 TGFBI KLF8 TCTN3 NPAS2 RHOB STOX1 TNFAIP3 SLC8A1 PTPRH THSD4 CCDC80 LRRN1 SLC35B3 HMGA1 PRRG1 PPIF THBD ARHGAP24 CLMN FAM25A MON1A MGAT5B IL23A FRMD4A ITGA5 AMOTL2 DEGS1 MAP3K9 KIAA1549L ANTXR2 ZSCAN31 PLAC8 EEIG1 MAFA SERPINE2 EFHD2 CEACAM3 PGC SLC2A12 FGF1 NF2 FOLR1 ITGB6 IFIT3 AGO2 FIBCD1 PTPRB SNTB1 TRIM36 CCNA1 HEY1 C1QTNF6 STN1 CXCL2 TRIM6 ZBTB44 TWF1 MAFK MITF TSC22D1 ABTB1 CRYM UPP1 TFPI2 TMEM117 SDK1 NPFFR2 ASRGL1 DLX6 MAFF KCNN4 NUP210 MID1IP1 FGD3 NIBAN1 KAZN ABCA1 PTPRR ELL2 ZFP36 ASB2 ARHGAP5 SBSN TICAM1 MARVELD3 TWF2 SPRY2 SYTL2 RASSF8 MAPT CRABP2 F2RL1 CYRIA SEMA3D FJX1 FERMT1 CXCL1 MT1X PRSS22 ANXA9 SMAD6 SLC44A5 ABCC4 EFNB1 HAVCR1 CNST AREG B4GALT1 PRKAR2B COL26A1 FGD6 CXCL3 RCOR2 OTUB2 UNC13A WNT5A KRT80 BMF HOGA1 PPFIBP2 RETREG1 BICC1 RPS17 UXS1 ANXA4 ADRB2 SIPA1L1 CD44 ZNF185 TNFRSF10A MST1R OLR1 EDEM3 LPAR3 HOMER2 CISH SLCO1A2 TBL1X ATG9B LGALS1 GLIS3 PDLIM2 NRIP3 LAPTM4B KLHL13 TIMD4 SERPINB1 RAB31 NT5E CYP1A1 FIGN GPRC5B ALDH3B2 DNAJB13 FGFR2 CDCP1 CYB5D2 PI3 LCP1 IRF6 CALB2 SCD PFKP ARID5A CLN3 GLS CXCL8 RPS6KA3 NUPR1 CEACAM5 PITPNC1 HERPUD1 RESF1 ELK3 ZFP36L1 RBMS1 PLEC ALG10B LYRM9 GALNT9 ITGB2 ABCA12 BIK SLC44A2 GOLGA7B ERRFI1 BCL10 IRAK1BP1 TTLL12 NELL2 SEC14L2 TSPAN12 DHCR24 SAMD4A CDHR1 PTTG1IP BRSK1 STEAP1 ITGB4 ACSL1 ARID3B SMTN SACK1A ASPH PXK BTBD16 CYP4F11 BSPRY CBLB STARD13 SLC34A2 CDH6 ABHD17C ATP2A3 DUSP7 HSD11B1 UGT1A1 ULBP2 SLC6A13 ITPKC PTGER4 RTN4RL1 FOXD1 KCNIP1 FA2H FRMD3 EDAR TNFRSF25 TMEM97 DPM2 FXYD5 CARD10 PHLDA2 PLIN3 ARL14 TRAPPC6A CNTN1 GSN SORBS2 ITGA6 CPS1 KISS1 SCN4A SLC1A1 IER5 RAP2B ACER3 NCOA3 MAP4K4 AP1B1 BLACAT1 TNFRSF10D RELT TLR3 FGB TMEM98 STK40 CD68 SLC17A7 ACHE RNF144B ANO1 SPRY1 GAB2 HSD3B7 SFRP1 FAM110C DENND3 EN1 IFFO2 CFI FOXJ1 AMIGO2 PLCB4 EDN2 FGF18 IRS1 KRT16 DEF6 PSAT1 TPM1 ALAS1 ATP13A2 SORT1 FLG FRMD8 GZMM FOXE1 VTI1A MTUS1 HHAT EMP1 TUBB2A BMAL2 DHCR7 PNPLA4 TRIM2 DUSP1 PLEKHF1 ABTB3 FHL2 NOL4L TM4SF1 OGDHL VCAN ARL14EPL LRCH2 TFCP2L1 VIM SLC37A2 STX1A ST3GAL6 TMEM52B ALKAL2 PTK2B IL1RN KDM7A RNF223 LIMCH1 IL1R2 KHDRBS3 GJB3 IGFBP6 FOSB HS3ST1 RDH10 TMEM158 CRY1 HMGA2 MTSS2 GSTP1 EEPD1 SCARA3 KIF3C FOLR3 ERVMER34-1 PCARE ADGRL2 CDKN2B NALF1 TUBB3 SUSD4 ADORA2B MT2A ANXA1 WWC1 SBNO2 IGSF8 HPGD MARCKS CTSB NR2F2 TNFRSF11B C2orf81 FOSL1 BCAR1 VTCN1 FZD1 JAK2 TMCC3 ARHGAP22 JCAD AKR1E2 KIF1A STK10 VGF PLAUR TNS3 CPVL B4GAT1 CCDC88B SCIN DMGDH CYS1 DNAH14 ELOVL3 TLN2 C1QL1 RGCC PREX2 KLF6 VGLL1 AFAP1L1 TLNRD1 GCH1 ZCCHC24 LHX1 DVL1 LPCAT4 ACSL5 MYBL1 NOG CSTB TRIM29 SLC26A9 SPRED3 AMN1 NDRG1 JADE1 PNP MOB3B ZDHHC14 HMOX1 EPHA4 ATOX1 SQOR ZBED2 SYNJ2 LY6K ARHGEF4 KLHDC7A CAMK2N1 TPCN1 PLCH1 TOX2 NDST1 CD82 HBEGF CAPN2 PPP2R5B B3GNT7 AXL KPNA7 PLCB3 AMOT BCAM FSTL3 PSD3 GPNMB RIGI SH3TC2 MLKL SH3BGRL3 LAMC2 ITGB8 DUSP5 BIRC3 TENM3 MREG BCO1 P3H2 CILP NID2 LZTS3 SERTAD2 DLX3 KPNA4 CNKSR3 NDRG4 SH2B3 TTC9 MEGF6 IL4R TMEM254 PYGB MBOAT2 RELB ANKRD2 TEP1 ITGA2 BIRC2 GRK5 MMP1 PEAR1 LTF CCNJL PLEKHA2 PRAG1 ADAMTS1 RAB17 WNT9A LAPTM5 SLC6A17 DLX5 SUGCT TP53INP2 MSN RIPOR3 RTN2 NECTIN4 RASL11B
